Paper: PMC9701140
Gene lists read by software from the paper's tables and supplementary files (Rummagene). Names were converted to human gene symbols, whatever the organism studied; row order is not kept.

Column: 43018_2022_450_MOESM10_ESM.xlsx-Supplementary_Figure_5F-LV57
Genes (24): IRF4 IL12RB2 IL17A CTLA4 TBX21 GZMB IL5 IL4 TNF ICOS SLAMF1 IL21 LTA IFNG CCL4 ZBED2 AIM2 IL2RA CD40LG CD28 IL10 IL9 CSF2 IL3
